Paper: PMC11286857 (part 1 of 2)
Gene lists read by software from the paper's tables and supplementary files (Rummagene). Names were converted to human gene symbols, whatever the organism studied; row order is not kept.

Column: 43856_2024_571_MOESM5_ESM.xlsx-AML-hgnc_symbol
Genes (991): CBFB, ZNF16, MPC2, TMEM127, TSR2, ZNF555, HIPK2, PCM1, ASCC3, SNRK, TET1, BAG1, CSF2RB, EXTL3, KLF3, PLEK2, SAMD9, MYLK2, ISCA1, KCNAB1, RELN, ARHGEF12, ANK2, DLEU7, PPP1R14C, TRIM46, DLST, KCNIP3, KLF9, FOLH1, NUP50, LILRB4, CIB3, TLE6, AHCYL2, LNX1, FAM107B, PLAG1, GLI3, HPSE2, TC2N, CAV1, ME3, PRKD2, NEBL, GRK5, RIMBP2, ARHGEF3, SLC10A2, CACNA1B, ACSM2B, ANKRD16, HLA-DQB1, GRIA1, B3GALT1, CIP2A, RNPS1, PLA2G5, ALK, DCAF4L2, SVIL, ADD2, INSL6, HSH2D, LRRTM4, SET, SLC39A11, ELMO1, OR10X1, HOXA9, GCFC2, RAF1, PKHD1, SLIT3, UACA, COP1, CEBPA, ZBTB16, FANCD2, ASB15, FANCL, B3GALT5, MAP6, BTNL2, YTHDF2, GPR161, TGM6, BRCA1, GALNT2, TET3, IGFBP4, IL12B, DNAJC21, RPS27, TMEM161B, RARG, ARID5A, GRID1, SYT17, IRF8, SPI1, AKAP12, CCNA1, RTEL1, CCER1, FANCM, RIPK2, RAB10, TRPC3, EPHA5, ZNF407, KDM5A, KANSL3, CAMK1G, DNAH17, PRSS54, SGCZ, LARS1, CCHCR1, CFAP418, SLC28A3, TP73, PML, MAML2, PILRA, LINGO1, AHI1, HLA-DQA1, KDM2B, FANCE, TMEM87B, HDAC11, PDE5A, PCDH15, GPR42, UBQLN1, MIPEP, SLC35F3, MECOM, CCDC91, NFATC2, CYP4F12, STK32A, C11orf65, KIFBP, SERPINB1, ASIC2, RORA, ATP10B, TLE1, THSD7B, ATP5MC3, COL23A1, POLR1H, TNNT3, WFIKKN2, VCP, PLXDC2, SPATA6L, ANKRD55, MYO3B, CNTLN, SLC1A6, ASXL1, ADIPOQ, TDRD12, COL22A1, FAM3D, ABCC4, ELL, TAF15, CAT, MSH5, TMEM260, SETBP1, NPM1, RPS6KA2, FCRL3, DCLK1, OLFML3, ANGPTL4, BRIP1, SHISA6, RPS26, MYC, PARD3B, MLH1, RBCK1, ETV6, RSPO1, ARL5C, IL15RA, KLRK1, TAF1L, ZSCAN10, WWC1, DAB1, ANGPTL5, FGF17, H4C2, MSH6, PABPC1, SRBD1, HIP1, AOPEP, ETS2, ZNF383, RPS6KA1, IDNK, SPINK4, RBMS1, ATL2, CHMP5, DIMT1, GLCCI1, LAP3, DMRT1, RARA, GP2, PRSS35, EGLN3, COL18A1, NPM2, ANGPTL2, ATM, ALOX15B, PLA2G4C, OR6P1, GRIN2B, PON2, HMGN2, COL4A2, PHF23, KDM6A, PALLD, SULT1C3, FSD2, DEFB127, LILRB2, DDX41, TRIM77, PROM2, CCDC60, LAMP3, PTPN6, LEAP2, LCORL, SV2B, AFF4, FOXP1, PGCKA1, TTC4, IDH1, IGSF21, CDC37L1, CCN4, ASRGL1, USH1C, FLT3, TEK, MERTK, UQCRQ, OR10H2, RASEF, CLSTN2, METTL3, PRAME, SH3RF2, TMEM259, UTY, MS4A14, ABCC1, ZDHHC2, TRPM3, ITGA2B, KRAS, ZIM2, MTCH1, KANK1, FBXO21, S100A5, CSGALNACT1, SLX4, RASGRP4, DNAH5, LINGO2, ADAMTS9, NRAS, ARSB, HLA-DQA2, ITGB8, CACNB1, ARHGAP26, DEFB126, PHF2, SNX30, TSLP, NOM1, SNX31, ZNF23, MSC, TRIB1, KAT6B, OR10Z1, MRPL19, BCO1, PLCG2, SHC4, MYBPC1, TBC1D5, RAB36, FSTL5, IQUB, CDCA8, TMOD1, HMX3, OR6Y1, ANP32A, KPNA1, UROD, GPAT3, ARID5B, BRCA2, TNR, KRT86, SH3RF3, RPTOR, LPP, PDHA2, TLE2, CLEC4C, SIM1, H2AC4, ANGPTL3, TTLL5, VENTX, ALX4, WWC2, MEGF9, PMS2, ITGAX, UBXN4, CTNNA1, SH3D19, IL13, DOK5, NFE2, SASH1, RUNX1T1, DEK, ZNF574, PLCB1, PRAG1, TERT, ARHGAP24, SEPTIN6, ETV4, ZNF93, SEPTIN5, ST8SIA3, GMNC, SBK1, HOXA10, PHACTR1, SCGB1D4, AACS, MRPL36, ANK3, KIF27, NEUROD6, CD22, DLG2, TMEM266, RREB1, GNB1, DPPA3, SMYD3, RAP1GDS1, APLF, GKAP1, STOML3, SLC20A2, IDS, HNRNPK, ZFPM2, KRT83, ZNF250, C2orf76, CHRNA3, FAM149A, NTRK3, CCDC6, NDUFA5, IDH2, NACC2, HORMAD2, RASGRP3, TMED5, POMGNT2, SGPP1, MAGI3, SHANK2, PAX5, MITF, DCAF6, XYLT1, MGST1, GPR88, UMOD, RNASET2, PTPRD, NWD2, ZNF276, PEX14, KDM3B, HIVEP3, H3C2, FHL2, AIRIM, SYT2, LHX5, COL15A1, GLB1L2, STK32C, RGS7, FXR1, THPO, HEPACAM2, AUTS2, RNF187, GDPD5, ASCC2, MAPK14, CHEK2, CSF2RA, MTMR3, GDI2, HECW1, TZMP1, C9, STOX1, SUN5, NCEH1, ADARB2, ZNF687, ZNF213, LHFPL3, RNF126, ARHGEF33, ABI1, NCOA2, ANGPTL6, RASGRP1, DIAPH3, ATP8B4, HS3ST4, MMP13, DHX35, ARHGEF18, KHNYN, FANCI, UNC5B, XRCC2, MYH11, TMEM132C, TMEM123, NTRK1, GNAS, RAD51B, SYT10, LMCD1, ZNF730, ARHGAP28, PEG3, ITPRID1, DHX32, RMI1, GALNT15, S100Z, ABCG2, HTR4, METAP2, OVCA2, MAD2L2, LMX1B, CIITA, GBE1, BTBD3, VKORC1, AGR2, KHDRBS3, CCDC149, EP300, SEC14L6, ENDOD1, PTPN14, ST6GALNAC5, ZFHX3, CREB3L1, TENM4, NFYA, PTPRT, TMEM132D, RUNX1, IFNA6, FARS2, MYO1D, CST5, ST18, GFI1, EFCAB14, ITLN1, SGCG, TFPI, MYT1L, MVP, BAALC, NUP98, SH3GL1, SF3B2, OSBPL1A, LRRC3B, IL36RN, PTGS1, SF3B1, POLE, HDAC4, ROR1, MEIS1, CBFA2T3, RFWD3, ZNF205, THSD7A, CACNA1E, ACADSB, FBH1, EML6, LTBP1, GATA1, NXPH2, TP53, NR4A3, TTN, CAMK1D, HFE, NLGN1, MS4A6E, LASP1, ELANE, NELL1, NRG3, CADM1, ZAP70, CLN8, BAG6, RBFOX3, CDK5RAP2, ITPK1, LDLRAD3, PICALM, SNAP25, CYP2C18, MRPS27, SLC15A2, CHN2, CSF3R, PPARG, KCNN1, CRTC1, OARD1, CDO1, MPDU1, ATP10A, PHGDH, MTOR, CRBN, BPIFB2, ASB2, CCL19, ZNF296, SNX9, HLA-DRA, SAXO1, PKNOX1, SLC22A1, SLMAP, STC1, ABL2, GATA2, PSMF1, LMO2, SAMD9L, CACNA2D3, SRGN, TNRC6A, LYST, ABI3BP, CNOT7, CP, LARP4B, CLINT1, MEAK7, PSG11, CD109, CHGA, FANCA, RAD51C, C19orf47, RAD51, KAT6A, VWA5A, HTR3E, PHYKPL, NAV3, RPS28, PDE8B, BTBD8, HOMER2, YLPM1, PALM2AKAP2, FMN2, TMTC1, CTNNA2, DGKZ, H3C3, CADM2, EGR1, CHMP4B, CNN2, JAK2, ACBD3, KCNB2, PALB2, METAP1D, TNFRSF13B, WRN, NRP1, BCAT1, PCBP3, GALNT14, AP1G2, SPTBN4, CMIP, RHCG, ILKAP, OTUB2, MROH7, SPTLC1, SLC9A9, KIF6, RCL1, RPL22, KCNJ12, SPCS3, AFDN, POLR3A, MACROD2, ADAM23, CDKN2A, DOCK10, MSI2, OR6C75, CBFA2T2, TSC1, SPTBN1, MSH2, FAM174A, STX18, JDP2, UBE2T, ZSWIM5, TRIM6, CEMIP, GMPS, FFAR3, FUS, FBLN2, KMT2B, CCR6, PLCB2, COL6A5, ULBP3, EPHA4, KIF2A, HLA-DOA, NUGGC, NT5DC3, DOCK3, CC2D2A, ARHGEF10L, ANGPTL1, ORC5, TMEM14A, ACOXL, CCDC28A, SSBP2, ERBB3, DPH1, OR6C1, ANXA1, NTM, OAS3, MPO, DHDDS, TLE4, KMT2A, MAGI1, MN1, SOX3, STAB1, PRKCQ, TRPM8, NR4A1, CECR2, C5orf15, MAP1B, EPHA10, CREB5, GLIS1, IPO11, PDZD2, CEP192, TMEM50A, SCAPER, CD44, RPL27, INPP4B, PRPSAP2, FETUB, SEMA5A, CCDC39, PCSK6, PDGFRA, DEFB128, SLC6A6, NEURL3, PROX2, NVL, U2AF1, C10orf90, IGFBP7, TOP2A, QNG1, TIFAB, PPP2R2C, GUCY2D, AK9, KNL1, CALD1, BUD13, JAK1, ERCC4, EREG, UBAC1, BACH2, HEMGN, GPR78, HCK, MTARC1, CCDC18, NSD3, CKAP4, CNTN5, DISC1, MARCHF5, SEPTIN9, DICER1, SORCS2, OLFM4, RBMS3, TOPORS, A1CF, DHX15, PER1, OR6C3, RNGTT, IFNA5, RYR2, PANK1, AFF3, MINAR1, PLEKHA7, ADGRB3, PLXNA2, GRIK5, KIAA0930, DRC12, USP44, ZNF800, MARCHF4, FRMD8, FANCC, CAV2, FAM174B, PPARGC1A, MLIP, MRLN, DR1, TRIM34, DNMT3A, SBDS, STARD4, KCNH1, TRAK1, FAM168A, AP3B1, ZNF618, PTCH1, PI16, ABCA1, NSD1, STX4, CPXM2, DENND6A, SLCO3A1, USP13, WWOX, PPFIA2, DDX10, FHIT, CTNNB1, C1QTNF6, WHAMM, RAB20, GRAMD4, PDZRN3, ZNF585B, PARP9, SLC22A12, ZNF787, SEZ6L, PDGFD, ERBB4, HNF1A, GAB1, CD93, KCNJ15, SAMSN1, POLR1D, CDH13, DPP6, NFX1, COL5A1, UBXN6, CDA, STX1B, DHX8, PKNOX2, PGS1, HECTD3, NUP214, FANCD2OS, FGF12, TUT7, PLAC8L1, KCNQ1, MLLT1, GADL1, TMEM38B, POLG, CSMD1, ZWINT, TET2, C7orf33, FMNL2, LDLRAD4, GSC, PHLDB1, ELL2, C4BPB, RAD50, CDK14, GSTP1, C9orf153, HDGFL2, KIT, SHROOM3, MYNN, GAB3, IL1R2, PHAX, MOGAT2, LRRC56, CXCL12, CREBBP, GASK1A, FANCF, CSPG4, RTN4RL1, ATF2, SORCS1, CCDC66, BIN1, FANCB, MAP1S, IQCM, MLF1, BRINP3, CDH19, PCSK2, SNTG1, HLX, ABCB5, MCM2, SAE1, MAF, CFAP263, PLEKHG2, XKR4, SCN1A, PTPN11, SPMIP3, IL2RA, STIM2, QKI, SLC52A3, PRDM16, RPS24, PLEKHB1, HOXD11, FOXS1, FLG, VRK2, IL7R, SORBS1, CRABP1, NPHP3, HRAS, PAM, SLC8A1, DNAJC1, CBL, MSR1, MAPK10, GAS7, IL38, PBX1, BIRC2, SCRT2, FFAR1, GPR39, NDUFB6, TRAM2, ERMP1, TF, SPSB1, ZP4, COL26A1, BRD4, OSBPL11, UPP2, BTBD9, ROS1, SRSF2, BID, DGKB, MLLT6, ICE1, GPR26, FANCG, ST3GAL4, CDH12, FCER2, MYO18B, ADH4, FAM171A2, KRTCAP2, HOXC13, DNAJB6, ASAH1, NT5DC2, CBLN4, DDAH1, C16orf82, CYP2C19, ABTB2, FRMD4A, RCN2, WT1, MS4A7, ACACA, TNXB, DMGDH, CHIC2, CPNE4, TMEM106B, AKT2, FOXN3, KLHL9, HPS1, GSN

Column: 43856_2024_571_MOESM5_ESM.xlsx-CML-hgnc_symbol
Genes (48): RIGI, ATM, BLK, ETV6, FGFR1, LHX1, NUMB, SOCS6, SETBP1, BRAF, MSI2, PML, ABL1, PDGFB, BPI, AXL, BATF2, CCDC170, TEC, DOK2, CSF3R, GATA2, RGS2, NUDCD1, NUP98, ALOX5, PRDM12, DMTF1, NRAS, INSL6, BTK, CEACAM3, PDGFRA, FARSA, STOM, CD44, DOK1, JAK2, IRF8, LHX2, BCR, VPREB1, KIT, RARA, SMO, AHI1, FOLR3, AKAP13

Column: 43856_2024_571_MOESM5_ESM.xlsx-CC-hgnc_symbol
Genes (371): POU5F1B, BRINP3, HLA-G, NTHL1, PMS1, SLC44A5, NCOA2, SOX6, BICC1, EPCAM, XRCC2, RYR1, SMAD4, SDHC, FHL3, CNTN5, BLM, PRKN, TPH2, BAP1, AKT1, ACTRT3, RTEL1, SCG5, ERCC3, EPHB2, HLA-DQA1, FLCN, TRPM3, FGFR3, PDGFRA, PTEN, BMP2, SF3A3, UTP23, SMAD6, PARP1, BRIP1, FADS2, GPR143, EIF3H, DENND5B, MEN1, MYBPC3, SOX9, SYNJ2, BMPR1A, MYRF, DOCK3, ATF1, CCND2, ATXN2, ASTN2, TGFBR2, HNF1B, BRCA2, LMNA, ACAD10, MZF1, TRIM48, KCNK12, CTNNA1, STK11, PIK3R1, TRPC6, PALB2, LAMA5, TMEM238L, HDAC9, RAD51D, SMARCAD1, FANCM, MAMSTR, KAT5, SBF2, RALY, SH2B3, APC, CHEK2, CDH1, PPARD, EIF2B2, HSPH1, PPP1R21, RB1, DSG2, MSH6, PTPRJ, HTR4, PCSK9, FHIT, L1TD1, FLT4, ERAP1, DCBLD1, MYNN, ADCY2, CHRDL2, NOTCH4, SUFU, DMD, HAPLN3, TSHZ1, ERCC4, STK10, APOB, B3GALT2, SMAD9, DSC2, TGFBR1, GNAS, ERBB2, ENG, DSP, AOPEP, TBX3, MACC1, TMEM258, HHIP, TET2, RIF1, ZMIZ1, PIK3AP1, BUB1B, PDLIM4, ETV6, NEK10, FANCC, IGF2, SLC22A3, SATB2, CABLES2, POLI, KLF5, GJA3, GPATCH1, TOE1, NBN, MT-CO1, POLE, NUDC, NBAS, MT-ND1, SCN5A, DNAH9, FBXO11, CDKN2A, WRN, POLQ, SEMA4A, TTLL3, RAF1, PLA2G2A, ADRB2, UBAP2, SCFD2, ACTR1B, SUCLA2, RYR2, BAX, CIP2A, LRRFIP2, MLH3, STING1, EPHB1, AMER1, YY1, NEB, AIMP2, COL15A1, NABP1, GLA, TFEB, GATA3, ATM, POLD3, ELOVL5, POLR2A, KIT, PDE3A, RET, ARID1A, NRAS, GJB2, RBFOX1, CACNA1S, TTC22, MET, TCF7L2, CDK8, MCC, A1CF, KRAS, BOC, RPL36A-HNRNPH2, RSPO2, TNS3, FZD3, KDR, BRAF, POLD1, COL3A1, PTPRK, FRMD4A, LAMA2, STC1, SP9, SH2D4B, NR0B2, EP300, ARHGAP35, ALK, AREL1, TERT, INS-IGF2, REV3L, PCDH9, DCC, PMS2, FLT1, TLR4, LRP1, RAD51C, PIK3CA, CDH3, IFNLR1, MXRA8, BMP5, LAMC1, COL4A2, SMAD7, CHD1, TMEM91, NFE2L2, TSC2, BUB1, ZKSCAN1, MTHFR, DRC8, HSPA12A, LACTB2, NACAD, FMN1, TMBIM1, ZNF768, SGCD, ABRAXAS1, MYLK, LPP, RBFOX3, RUFY4, MACROD2, TOX2, LPAR1, MSH2, POU2AF3, MUC22, MYO1B, SPSB2, SMARCA4, SRC, CUBN, MRE11, NDE1, RIT2, PREX1, ORMDL1, MUTYH, BCAS4, BABAM1, RECQL, MAP3K7, SPMIP10, USHBP1, CCND1, TCERG1, CDC73, ACVRL1, PTPN12, CRTC3, TP53, APBB1IP, LIMA1, POT1, POU2AF2, GREM1, NXN, PNKD, CTNNB1, DVL1, ODF1, AKAP9, EGFR, TRANK1, PLEKHG6, RBM20, UNG, PKHD1, KRT8, TANC1, GEN1, DHFR, DIP2B, FRY, CELSR1, BBX, PFDN4, PARD6B, SLC25A28, PPARG, LRIG1, ARL11, PDGFRL, KCNH2, PTCH1, FBN1, SHROOM2, NOS1, MYH11, EDN1, RNF43, ATOH1, RAD51B, AXIN2, BUB3, MYEOV, FANCE, SMAD3, MGAT4A, SLCO2A1, CYP17A1, FBXW7, FKBP5, VTI1A, FGFR2, NKX2-3, BCL10, EPM2AIP1, MSH3, CACNA1C, SLC6A18, CACNB2, CASP8, RAD54B, HLA-DQB1, ATOH8, BTBD9, C11orf65, TRIM28, CIRSR, MLH1, TLR2, RHPN2, BRCA1, SLC9A9, COL5A1, TSC1, GALNT12, SLC25A26, BMP4, HLA-DRB1, GBA1, FASTKD4, HLA-DQA2, LILRB4, BARD1, RPS20, CDK4, C1orf21, BBS9, DLC1

Column: 43856_2024_571_MOESM5_ESM.xlsx-Asthma-hgnc_symbol
Genes (873): FPR3, ABCB4, THAP12, TPT1, NR2F2, CYLD, SLC9A4, TNPO3, CRB1, GNA15, AR, HAS3, SPRR2A, IL1R1, HSPB1, PRKCH, SPATA31F3, TCP11, STARD9, S100A11, MYO9B, ABL1, BCO2, ZNF841, COL15A1, GJB2, MARCKS, STXBP6, CYSLTR2, STK11, NKAPL, ETS1, PLXNC1, ALOX15, PTGES, LRP2, POFUT4, OSBPL7, RMI2, IL17REL, ATG16L1, UBAC2, TCF7, PHF11, PHF5A, CD274, GJA1, PHF19, ATG5, TLR1, IL2RA, LY96, MOB3B, NFKB2, C5, ALOX5, ACTR1A, CYFIP2, ZC3H12D, SLC9A9, SCYL1, FLVCR1, PIGX, EQTN, DNAH1, PRAG1, LTC4S, ITGA9, JAZF1, CACHD1, KIAA1210, CD247, GRB7, C3AR1, GFER, PLEC, NFKBIA, SRGAP2, ITK, CDH13, HLA-DRB5, SLC30A8, CDH17, BRD10, TNFAIP8, HIVEP1, BOLL, PABPC4, TNFRSF13B, TNFRSF11A, CTLA4, GABRA2, CBS, SERPINB7, WDR81, HUNK, PRKCZ, PTPRK, IL10, REV3L, GAD1, TMCC2, IL11, ERBB2, POSTN, DOCK3, KYNU, COL3A1, UBE2E2, MUC5AC, IRX4, H4C13, RIF1, NCAN, NOTCH3, CCR5, DPP10, VSTM2B, CADM3, SIK3, USP36, COL11A2, IL6R, MUC7, STAT3, ZDHHC12, KLF3, FOXA3, RAD51B, STMN2, TASOR, ATP2B1, FFAR2, TMEM232, RASGRP4, VEGFA, TCIRG1, IL4R, PLEKHG5, BCL11A, APOE, MUC5B, CMAS, STAT1, TBCD, ALOX15B, ZNF544, SLC25A46, SLC7A10, PCSK5, NFE2L3, SPTAN1, UBASH3A, CPEB1, EXD1, OTULINL, ARHGAP27, IFIH1, MANBA, NUBPL, STEAP1B, IRF4, MYH11, RYBP, MAP3K8, PRORP, PLAGL1, CCL18, C5AR1, BRAF, NLRP12, KCNIP4, BRD2, MYC, FABP4, EFHC1, LINC02210-CRHR1, ZFAND3, H2AC25, SLCO1B1, NEMP1, EVI5, RASGEF1A, ZNF76, TNIP1, PACS1, ATP8B1, SBNO2, HPSE2, NDUFV1, DNMT1, PLA2G4A, SMAD7, RIC1, SLC14A2, THRA, KLF8, GRM4, KLHL1, DRP2, MECOM, TDRKH, CDK2, FAT4, MACROD2, OTOGL, JAG1, LCORL, TFRC, STAT4, ADAM18, EEFSEC, ATP6V0A1, MAD2L1, MUC16, NEXMIF, IL18RAP, PRR5L, BACH2, CCR6, SELP, AP1S3, ADORA1, EXOC2, HLA-DQA1, ANKS1B, NCR2, IL21, D2HGDH, KCNQ1, CDK13, CD58, CLEC1A, WDPCP, PMEL, LZTR1, RFTN2, BLTP1, MICB, CCL20, BRCA1, IL9, CLCA1, ZDHHC24, IL13RA2, DOCK8, TMEM229B, COL1A2, PKD2L1, ATP2B2, MS4A2, TSHZ3, SPSB1, SLC6A8, ZNF320, NCR3, DDX5, SPPL3, MC4R, TALDO1, TMEM38B, PYHIN1, ITPR3, ADAD1, IL6, VDR, CCR3, JAML, GVQW3, GBE1, IVL, RGL1, PDCD1LG2, WDR36, RORC, IL17F, TG, GATA3, MIF, SRPK2, SCN11A, SMARCA2, PPP1R3F, FBXL20, TPD52L3, CRHR1, CAPG, IL12RB1, CFTR, NRROS, ADRB2, CAMK4, COL16A1, ARRDC1, SEC61B, LAMA2, ADAMTSL3, HLA-DRA, UNC13D, MUC21, ARHGAP15, NPPC, ACOXL, HLA-DPB1, IPCEF1, PTGDR2, IL11RA, IL18R1, TEF, CLEC16A, TANC2, NTNG1, CDSN, TNF, APC, TGFBRAP1, OTULIN, TYRP1, IL21R, H3C1, PRKCQ, BOK, COL6A1, SAA2, NDUFS2, SLC15A4, ABCA1, CSMD2, VPS13B, SSBP2, MXI1, MYRF, HLA-G, THEMIS, CYP2C19, ABCA4, SETDB2, IL9R, PTGER2, DAP3, POLI, EPHA5, GSDMA, CCNI2, MPHOSPH9, GAA, SCO1, COL6A2, HLA-DQB2, LPP, LGALS3, TACR1, GLCCI1, SATB1, NCF4, KLF2, IL7R, RTF1, RUNX1, ACTG2, H3C12, MYH9, TRNT1, GOSR2, PSORS1C1, BCKDHB, RNF213, LRRC43, HAVCR1, THSD4, DENND1B, ARHGEF3, RELN, WBP1L, PGAP3, IQGAP1, ACTN3, CXCR5, KIRREL3, ERBB3, CYP2C9, NLRP3, CYSLTR1, RPS11, TRAP1, BPIFA1, SPRR2F, ST3GAL4, PKN3, PMS2, SOX17, COLEC10, GRB14, TBX3, TGFB2, DDOST, FADS2, LTB4R2, DPP6, GLB1, TAS2R10, TOPORS, IKZF4, NFKBIL1, DNM1, PTEN, NDFIP1, TCHHL1, H4C8, APOL1, FH, FHDC1, TMEM258, ACO2, SCGB1A1, POU2F1, CD74, GNE, THAP4, TGFB3, TESPA1, SERPINB3, IKZF1, PLCL2, NF1, KIAA1958, LRP1B, MMP9, TPSB2, FUT8, HHEX, TLR10, TNFSF10, FGFR2, LTA, FURIN, CXADR, AP5B1, FOXP1, CPS1, PTPN2, HSPB8, GAB1, CSMD3, CRTAP, MTNR1B, DBX1, TTN, ITPKB, CHLSN, SMAD6, LARP6, KIF3A, CHD3, SART1, ZDHHC19, ANLN, PBX2, PTGDR, BRCA2, ABO, HLA-DOB, MPV17L2, PITPNM2, RUNX3, CNTNAP5, FLNC, RGMB, EYA2, KDM3B, LRP1, TOB2, ILDR1, SLC9A2, STARD6, DARS2, GLYR1, PLXDC1, STAT6, TSPAN8, TRIM26, ZBTB38, FOSL1, PTPRD, BBS1, UPP2, ATP6V0A4, KIF11, ARL17A, RBBP8, TMSB4X, NEUROD2, SF1, FCER1G, CIITA, BCKDK, SLC22A5, DNAH14, IKZF3, PLEKHF2, MYLK, FADS1, MYO7A, TLR4, CX3CR1, TBX21, GARS1, AHI1, MMP12, SLC15A2, GLDC, SPOP, IDUA, TRAF1, ADCY9, STAC2, COG6, ADNP, PLA2G7, KIF21B, ACTG1, PTPN6, ZBTB9, CDH12, HERC2, CHI3L1, SLC44A4, ANKH, CYP19A1, HLA-DRB1, BRAP, RERE, BTNL2, LMO4, ZFHX4, BCL3, TRAF3, SERPINB4, FDFT1, ZNF652, EFL1, AGBL1, FCAR, PSMD3, SPRR2B, SUV39H1, BBX, SCAF8, TRIM8, SEPTIN8, MAF, IL2RB, COL12A1, TMEM50A, ALDH3A2, SSR3, GAD2, CXCL16, SPRED1, TMPO, DUSP14, MAP4K4, BIN1, CD209, SUOX, SERPINA1, PIK3R2, PRKG1, ABI3BP, RBMS3, SENP7, EGR2, CD86, CTR9, SOCS3, BPTF, UHRF2, IL13RA1, COMT, PTAFR, PSAP, PEX14, CRHR2, MATR3, SCUBE3, BMP6, GABRB2, NT5C1A, CEP85, RCOR1, NQO1, CLC, IGFBP4, BCL2L13, PKDCC, MSL1, NCAM1, ERBB4, ATP10B, HLA-DQB1, LRRC32, ADAMTS4, FBN2, TNFRSF8, TSEN15, MED1, PDGFD, IL5, EMSY, SIGLEC5, SNCA, SERPINB2, GSDMB, HHLA1, PDE11A, TGFBR2, COL5A1, TYRO3, FAM9C, FKBP5, LRRC3C, LCE1C, LINGO1, TLR6, TNFRSF4, FAM13A, HDAC7, VWA7, HTATIP2, ORMDL1, RAD50, CHEK2, ARNT, HEXIM1, PTPRG, HUWE1, ITGAV, HLA-B, TIAM2, ARG1, CMA1, PKHD1, TPSD1, MED24, TBL1XR1, IFT74, CCL11, SPATA32, HLA-E, ALOX5AP, TAS2R31, AVPR2, NPNT, USP38, LBH, STAT5B, RPS26, FBN1, RTEL1, NKAIN2, NOTCH1, IL36R, OVOL1, ZNF217, MYO1A, ARL5B, LAYN, TCHH, IDE, GRM8, ATP7B, TSLP, TAS2R14, PHIP, ZFPM1, LHX2, BCL2L11, MMP2, SIK2, FASLG, RIN3, TERT, IL13, SPINK5, NME7, HAUS8, SLC68A1, DNMT3A, TTC19, NR1I2, NSMCE1, CCL24, NOTCH4, TOMM40, HIVEP2, ARAP2, HDAC3, SPTLC2, DNAH11, KCNC4, IL12B, ID4, IL33R, NOD1, FCGR2B, HFE, ORMDL3, PRDM11, KCNMB1, CBX5, GHR, TSBP1, PIK3C3, TNFSF4, NFKB1, SMAD3, PTGER3, HSD11B2, JMJD1C, BTK, ABCD1, MLLT3, MYL3, SHARPIN, DYSF, CRTC3, CLN8, FLG, RORA, COL22A1, ZNF577, HRH1, SCGN, SLC25A36, TRAF5, ELMO1, SLC7A5, ICOS, MYH6, ITGB8, GNAS, IL33, PHLDB1, MICA, TNC, IL4, ATF7IP, RAF1, MPND, PLCG2, EHMT2, DEPDC5, GAL3ST2, JAG2, KMT2E, ADAM33, CST7, STARD3, POMT2, ZBTB46, TNRC6B, FBXL7, FLNA, PTPRC, ORMDL2, POM121L2, ERCC4, DCAF1, SCN10A, CHIA, TPSAB1, CD200R1, ARL17B, TLK2, NFATC2, NOD2, COL5A2, ZPBP2, NBN, IL1B, CALM2, ASXL3, KCNH2, IL25, ZNF311, RAB5B, PLCL1, NEB, ITGB6, GSAP, CHP1, HLA-DPA1, CDHR3, TGFBR1, EXOC6, IL31, KCNMB2, GPANK1, NEK6, C3, ADH5, SMARCE1, CD80, SLC34A1, RHO, ITPKA, DPP4, HLA-DOA, THADA, B4GALT7, NAGLU, LMNA, CLEC7A, NTRK1, IRAK3, SLC2A1, CPN1, FCER1A, NPSR1, RBM17, TBXA2R, SASH1, HLA-A, DSG1, TSEN2, HLA-DMB, TNFSF14, LCE1D, CD70, RYR2, RAPGEF6, PRKCA, IRF2BP2, PLA2G15, SCARB1, ZNF432, PEX5, LCE5A, CAV3, MUC2, FOXQ1, TENM3, BATF3, HNMT, MPO, SMAD4, CCL22, UBR3, HPS1, MED23, LIPC, ERMP1, ATXN2, ZNF614, H2BC6, OPA3, DCC, ALG9, PARVB, SCGB3A2, SESN1, RYR1, HLA-DQA2, TAP2, HRNR, PDE4D, MOBP, FOXO1, DCP1B, KRT24, ANXA13, ADAM19, IL2

Column: 43856_2024_571_MOESM5_ESM.xlsx-T2D-hgnc_symbol
Genes (1076): ABO, CAMKK2, KCNG1, CLN3, SLC2A2, EBF2, TH, SSR1, CWH43, CKMT1A, DCAF16, PURG, AMFR, C2CD4A, GFI1, EYA1, SLC25A11, TLCD3B, SELP, SIN3A, CRHR1, PRKAG2, UNC79, HMGB1, RAB11FIP2, SGIP1, PCSK6, HBA2, ALG10B, FREM1, KITLG, AKTIP, ADH7, MBNL1, ZEB2, TRIM59, MTOR, MKKS, SCYL1, FRAT1, ENPP1, FOCAD, SLC9A9, GAD2, TRIB1, ZNF644, ZNF10, AHDC1, BACH2, OR5L2, SDHAF4, UBE2O, MTNR1B, TSPAN8, NSUN3, ADAMTS9, ZC3H4, HIGD2B, ACSL1, SH2B3, ASCC2, GPIHBP1, GCGR, AGTR2, ANKH, PQBP1, L3MBTL3, RAMP2, OCIAD1, PPARGC1A, IP6K1, RPS6KA1, RPAP1, FXYD6-FXYD2, NFATC2, UBA7, PATJ, GNAS, PRIM1, TEX29, TSHZ2, CLEC16A, FRAT2, DNAJC2, GCK, FLNB, IL13RA1, CPNE4, NMI, BRAF, LEPR, OR5B17, MPPED2, ARHGAP39, APIP, ASTN2, ALDH1A2, SLC6A6, IFIH1, CTTNBP2, PNKD, TMEM244, IRF2BPL, FBXL13, STAU2, PIGC, ARAP1, HS6ST3, USP3, ZNF800, TOMM40, HTT, ZNF799, MGST3, FGFR4, UGT1A10, ARG1, MDGA2, FRMD4A, HAUS6, SORBS2, ZNF536, TTC39C, MRAS, FIBCD1, EMSY, ZNHIT3, GRP, SLC9B1, SHROOM3, NUP133, LRP1B, SV2A, IGF2BP2, TENT5C, ATXN7, ANKFY1, WDR72, YWHAH, SEC14L1, NR3C1, HLA-G, STRBP, CAT, SBF2, AZIN1, HMOX1, SLC1A2, SPPL3, TNFAIP3, MPHOSPH9, LTK, MERTK, CAMK2G, MFHAS1, ZNF239, ADAMTSL3, CHD4, LYPLAL1, ERBB3, SLX4, UNC5C, ZNF76, TM6SF2, MSTN, DGKD, PKNOX1, VPS26A, RASGRF1, ANKRD31, KDF1, DNM3, IL1A, NUS1, AGPAT1, NYNRIN, PAM, TMEM106B, LRP6, GATAD2A, SINHCAF, FSD2, MAP2K5, TCF12, SLC39A8, CNBP, IL1RAP, L3MBTL2, IL18R1, PSPH, MYO5C, WNT3, ABCB9, ZFPM2, PTPN2, SLC25A12, RLIG1, ANGPTL3, MATN4, ZNF208, WDR7, BBS7, OTULINL, IL27, NFAT5, FOXP4, CYTH1, KLHL21, TFAP2B, CCDC88B, IGF2, SLC39A11, API5, HNF1A, ISL1, GMEB1, NSF, PDXDC1, BBS1, MAD1L1, SRPRB, SCD5, ENO3, ADCY5, CCND1, HLA-C, ENPP3, SLC22A2, AQP7, ARPP21, BLTP1, SEMA3C, ICOS, STEAP2, HSD11B1, USP48, EPHX2, PROX1, TNF, BCL2, POU5F1, PROCR, C12orf43, SLCO6A1, NETO2, CUL1, BAK1, CRYBA1, NKX3-1, C1QTNF6, SDC4, NOTCH2, IMP3, FSCN3, PDX1, GIN1, SUGCT, PPARA, IRS2, ABCC5, ARHGAP19, PTGFRN, SMIM29, CCDC77, GBA2, CDKN1B, PLAG1, UHRF1, PITPNM2, SLC22A3, FTO, NECTIN2, TCF7L2, GPD2, RORA, CDKAL1, PCSK1N, SLC9B2, SERTM1, TNFAIP6, NSD1, HSPA12A, PRRX1, ITGA1, TOPBP1, LIPE, KLF11, CRHR2, MSRA, BMAL1, LINC02210-CRHR1, DENND2C, MLX, ABCB4, CPQ, TRAIP, FHIT, BBS10, HLA-DRA, RBBP6, EMB, RBM6, PTPRD, DOCK6, HSF1, CGGBP1, ZC3H11B, PRAG1, EVA1B, OASL, REV3L, WRN, RRAD, KDM3A, KLHL27, NME5, CEP120, FGFR3, SEC11C, TNKS2, INAFM2, MYH7B, NUP160, GABRR1, TRAPPC3, RNF213, KIF5A, AP3S2, ERBB4, YKT6, TXNL4B, RAB7B, ARVCF, KCNK7, PLEKHA1, LYRM4, BICC1, XBP1, HIVEP2, DSC2, GUCY1B1, XKR6, SAMM50, PTPN9, GCKR, PLA2G6, RNF6, KAZN, SEC23IP, STX17, POLR1D, DGKB, CDKN2B, GLIS3, ZHX3, CDK2AP1, HSD17B12, DNAH7, PDHX, PAX4, GTF2I, KCNK17, MAML3, MLANA, NLGN1, ZFHX3, CYB5B, FAM234A, HLA-DQA1, FIGNL1, PCDH17, CHMP4B, DDC, RFLNA, CTRB2, LMF1, RBMS1, UBASH3A, EYA2, BCL9, HMGCR, HEATR5B, MSH3, SNAPC2, PARD3B, RFC5, STX12, ADIPOQ, SRGAP2, MAEA, ATXN2, ADRB3, AKAP6, FBXW7, NLRP3, CCHCR1, TRIM63, MYBL2, SPINK1, CKMT1B, KLK3, CREB3L3, CDH7, MTTP, ARMH4, NFKB1, TET1, CYB5D2, ETS1, SEC16B, MOB1B, IGF2BP3, EML2, SLPI, ARL6, GLA, PTDSS1, SLC26A9, ODAPH, ASCL2, DTNB, PPP1R3B, RBMS3, MAFF, AGMO, PPP1R3A, PKLR, PADI4, TRIM32, ATP2A1, BBS2, ONECUT1, ACP6, PNPLA3, GRID1, KIF11, HDAC9, LRFN2, CCSER1, SF3B4, TSHZ3, FAH, UBE3C, PSMD1, TP53INP1, ANKRD55, CPN1, TPCN2, SND1, CEBPB, STIM2, MAP2K7, ZNF346, CAMK2B, IL34, BBS12, LMNA, GCC1, EML6, XIRP2, ECT2L, NDUFAF6, CFAP69, IFT52, WSCD2, USP44, PML, DGAT1, C4BPB, GFPT2, MINDY1, IFT172, ACADS, COPB1, IL10, STK35, SREBF1, GP2, MED20, PTCH1, RABEP2, ZFAND3, FAF1, HLA-DQB1, GRK5, THADA, EXOC6, SOD2, MTMR3, LRP4, OR9G1, CMIP, WNT8A, KCNH7, TRIM66, ALPL, DNER, CENPE, TACC3, GLP1R, TGFB1, MKS1, ERLIN1, CLN8, NEUROD2, RANBP17, CRIM1, USP49, CPE, ZGPAT, SYCE2, SLC60A2, SIAH3, PIM3, SLC26A8, ABCB10, UCP3, GCA, DENND1A, AUTS2, FGF8, FBXL20, ZNF746, EFR3A, RASGRP1, MYH9, YTHDC2, NPY, PTGFR, MDM4, DMRTA1, CNTNAP2, ZNF654, MAP1B, HMBS, HTR2B, AFF3, RASA1, JAZF1, DLG2, PDGFC, NEUROD1, TSKU, PKHD1, PPARGC1B, GIPR, PARP8, ATP8B2, YBX1, SOX17, OR5D18, NHSL3, AOPEP, BTNL2, BDNF, UBE2E2, RANBP3L, ETF1, CBX1, TSC22D2, STAT3, NUP85, HSD17B1, MYO19, TTLL7, HACD2, EPC2, BEND3, ZNF713, NKX6-3, PSRC1, SLC7A7, PGM1, CELSR2, MECP2, CTLA4, TMEM87B, JMY, LIPC, RPL10L, EPB41L4B, TRAF3, HLA-DRB1, FOXK1, SLCO4A1, SLC7A5, NUDT21, MNMIP1, FBRSL1, ZNF34, RPL13, NEUROG3, MYO5A, ZNF738, LTBP3, EHMT2, CSMD1, FXYD2, GPSM1, PGRMC2, PTH1R, TEX14, CELF1, ST3GAL5, HFE, CASR, GHSR, CFI, YTHDF2, CEP68, RBL2, PRKD2, HERC1, PDZRN4, TMTC1, NIPSNAP2, OSBPL7, WFS1, CHUK, TRPS1, FARSA, BMPR2, DCAF5, ADRB1, CCDC92, STRC, TMEM18, ARID5B, PLCB3, RPS6KB1, NPC2, KRT8, LAMC1, CAPN3, GRB10, FAM184B, TRANK1, ZMIZ1, TTN, SHC1, OARD1, CDKL2, SPOCK2, KRT18, SHQ1, INS, SETD5, LIG4, KCNQ1, PLEKHM3, NFKBIL1, TCF19, CELA2A, ZBTB38, INKA2, STK17B, HNF4A, POC5, PIEZO1, AOAH, VPS33B, AGT, HHEX, OAS1, EP400, LHFPL3, ZBTB46, IL17REL, IL33R, NFIB, CCL2, KSR2, CTRB1, DYRK1A, RPL36A-HNRNPH2, YPEL2, KCNB2, KCNQ3, NRP2, NHSL1, SPRY2, DLEU7, IKBKB, ZDHHC24, CALCOCO2, ZC3H13, PRKAB2, SPTLC3, PDE3B, VSNL1, DSTYK, CEL, HJV, XRRA1, BOP1, GABRR2, KCNJ12, ZNF236, BEND7, SEPTIN9, ALMS1, NUDC, SUMO2, CDC123, CCND2, BRD3OS, FOXC2, KCTD15, LINGO2, BBS9, STAG1, UBE2Z, CCDC9B, H4C5, FAM13A, TFRC, CRYBA2, IGF1R, AMZ1, NELL1, KCTD8, TMEM67, RNLS, SHBG, C10orf67, CRTC1, DEPDC5, TACO1, CAPN10, PRKCZ, CCNQ, TCF4, HPSE2, SLC27A1, STK31, IPO9, IAPP, SUPT3H, INSR, SPRED2, ATG16L1, TRPV5, APP, SGCG, ZNF708, HLA-DPB1, HLA-B, EVI2B, HMG20A, LARP1B, SLC16A13, STK11, HELQ, APOC1, PCGF3, ERCC4, MTRFR, MAPK8IP1, PKD1L3, LRMDA, ATP1B2, JARID2, PTPRQ, BRCA1, UCP2, PELO, WNT7B, SLC12A8, EIF2S1, SCN7A, SYN2, NOS1, CHD1L, EPO, SELENOS, PKN2, RAD51B, AKT3, SLC16A11, ZFPM1, GRM8, RGS17, HNF1B, RALY, BBS5, FAIM2, MAPK14, VPS11, PDCD4, DOCK4, RBPJ, CRPPA, CEP290, ZNF664, NOX4, RBPJL, HERC2, TBC1D4, HBB, ST6GAL1, FITM2, DYRK1B, CUX2, BMF, TMEM219, SYT10, EP300, IL2RA, SIDT1, GIP, KCNU1, PRKD1, RARB, SMUG1, CHRNA3, BBS4, IGF1, TRHR, KL, KIF3C, MACF1, ARPIN-AP3S2, GP1BA, AKT2, CYTIP, ZNF641, AQP10, METTL15, NME9, RTEL1, PAX5, SCRT1, SPG7, SLC30A8, ZNF268, SPIN2A, VPS53, PDILT, TTC8, LEP, HECTD4, B4GALNT3, FADS2, ABCA1, VEGFA, DUSP9, ACVR1C, MYL7, CCM2, SFPQ, LDLRAD4, LRRC1, COLGALT2, PPARG, DNAH5, PITPNC1, RAVER1, NACAD, PBX1, NRXN3, LDHB, IL6, C3orf70, PPARD, PTEN, ANXA5, COBLL1, KCNK16, SPHKAP, CNTN2, PCNT, TBCE, NR0B2, ZBTB26, TMEM127, SLC2A4, PHGR1, CCR5, PRDM5, CD36, GLRA1, SENP2, SCTR, H2BC8, FABP2, CTSH, PSMD6, LRP2, RAI1, NAV1, GINS2, HOXC4, PPP4R3A, FOXO6, ABCC8, CFAP77, SGCZ, SLC38A9, ZNF385D, MAU2, ARL15, BIN3, GRIN2B, LPL, CNKSR2, MAP3K11, RETREG3, CPA1, CKAP5, PLEKHM2, DMGDH, BCL2L11, CEP19, UMOD, EEFSEC, EBF1, MAML2, RPS26, UBAP2, ZZEF1, NKX6-1, HHIP, PINX1, PSMA3, FGF5, ZNF257, OCIAD2, RFT1, RMC1, APOE, INS-IGF2, PDE3A, ZNRF3, LAMC2, HMGA2, CFH, WBP1L, ANO6, NUDT6, XYLT1, BBIP1, HAT1, SMARCC1, NOL4, CPEB3, SYNDIG1L, MC4R, ANKRD28, VAV2, UBE2L5, MED27, ASIP, FCGRT, PTF1A, SMIM43, RFTN1, MAGI2, RBM17, BPTF, PABPC4, ZFAND6, SDCCAG8, KDM4B, HLA-DOB, COL27A1, CTBP1, FBN2, FOXO1, MNAT1, NF1, HLA-DQA2, FAM162B, ERN1, ANKDD1B, CDKN2C, REEP3, ZNF43, RAB3C, LAMA1, OR5H2, PCBD1, GCDH, ANK1, R3HDML, TOM1, KCNJ11, JADE2, CACNA2D3, RPTOR, GEM, GALNT3, KIF9, HSD17B6, PPP2R2C, NUDCD1, GRB14, TSEN15, BNIPL, SOAT1, ROBO2, CRY2, SUGP1, IDE, TM4SF4, SOCS2, LRRC74A, LMBRD2, LPA, TCEA2, CLMP, MOG, PEA15, PEPD, MYC, ARID4A, TCF3, C1GALT1, TNNC1, EDARADD, FGFR1, TSEN2, EDA, ART3, SLIT2, C2CD4B, RETN, ANPEP, ACE, JMJD1C, AP1B1, ZRANB3, JPH1, QSER1, PTPN1, POP7, MRPS35, CAVIN1, MLIP, LIN7A, FAM227B, WDPCP, APOA5, CCAR2, GLP2R, OPTN, AOC1, SLC2A1, SORBS1, WWTR1, STXBP6, HORMAD2, MED23, CREB1, MGAT1, PIK3C2B, RELN, MARK3, KLF14, PRC1, RREB1, SRR, CYP2C9, CALCR, RFX3, PLXND1, IFT38, PDIK1L, SFI1, DPP4, CDKN1A, PTPN22, LCORL, IRS1, ASAH1, BTD, CRP
